Paper: PMC5135631
Source: Rummagene, which extracts columns of genes from supplementary tables. Genes are given as human symbols even where the study used another organism, and not in the table's order.

Column: v1.xml-Table_2-Unnamed_0; v1.xml-Table_3-Unnamed_0
Genes (8): NPY TFF2 VIP CALB1 CARTPT CCK TH GAD1
